Source: Rummagene, which extracts columns of genes from supplementary tables. Genes are given as human symbols even where the study used another organism, and not in the table's order.

Genes (6): TLR7, TLR3, TLR8, TLR2, TLR4, TLR9
Column: fimmu-15-1363996.nxml-Table_1-TLRs

Paper: PMC10965641
